Paper: PMC5990653
Gene lists read by software from the paper's tables and supplementary files (Rummagene). Names were converted to human gene symbols, whatever the organism studied; row order is not kept.

Column: rsob-8-180015.nxml--Unnamed_4
Caption: these, 28 gene deletions conferred sensitivity and 34 gene deletions conferred resistance to Torin1 (**table 5**)  Genes with human orthologues, whose deletion confers robust Torin1 resistance or sensitivity. List of gene deletions identified in the Torin1-based screen. The EGIs for all genes listed were ≤ −6.00 EGI p = 0.05 or ≥ +6.00 EGI p = 0.05human orthologueCCNB1-3NFS1ABCB1THOC7MECRELP1SHMT1ALLCLSM8WDR44PGLSXPO5HNRNPUL1HIST3H3CWF19L1ATG12TMEM184BAP1B1PFDN4ATG5RPL13AWDR48VBP1NCS1CSNK1DSEL1 LRNASEH2BGID4NEDD4WBP11SETD1AMTHFSTTC17PNKPHIBCHPPP1CADIS3L2TTF1PNKDTRMT1SLC39A13RPL37TUBGCP6TRMT112GATA6NAA30SMARCAD1STX8RPL17ACSF3PTPN23ZNF593ASCC1MAP3K4AGPAT1WDFY3RBSNCHMP6VPS36UBE2NSTAMVPS8
Genes (60): STX8 RNASEH2B STAM NAA30 DIS3L2 THOC7 AP1B1 MECR ABCB1 LSM8 VPS8 RPL17 TTC17 PTPN23 ATG5 SLC39A13 PPP1CA VPS36 HNRNPUL1 SHMT1 PNKD RPL13A TRMT1 RPL37 GID4 GATA6 TTF1 ACSF3 MTHFS ELP1 NFS1 CHMP6 WDFY3 SMARCAD1 HIBCH H3-4 XPO5 CSNK1D PNKP AGPAT1 WDR48 TRMT112 RBSN NCS1 UBE2N VBP1 ATG12 WDR44 TUBGCP6 SETD1A WBP11 PFDN4 MAP3K4 CWF19L1 ASCC1 PGLS ALLC NEDD4 ZNF593 TMEM184B
